Paper: PMC8597198 (part 1 of 2)
Gene lists read by software from the paper's tables and supplementary files (Rummagene). Names were converted to human gene symbols, whatever the organism studied; row order is not kept.

Column: NIHMS1635539-supplement-1635539_Sup_tab_12.xlsx-S12A_All_DMRs-Unnamed_15
Caption: comparison of the methylomes between the two groups, which yielded 1,160 DMRs (Figure 3F; **Supplementary Table 12**)  Differentially methylated regions as obtained from RRBS data: (A) unfiltered DMRs, (B) Confident DMRs filtered based on ncyto ≥ 3 and abs(avdiff) ≥ 0.025
Genes (1675): TMEM259, UQCRB, PHETA1, AP1B1, DUSP2, DGKG, ATXN7L3B, ZNF568, BRF1, TMEM185B, PAX2, VIPR2, GALNT9, NAXD, HLA-DQB1, LRRC14B, DNMT3L, CDK17, LHX6, APEH, PRR9, PANK4, CCL1, SNX12, EDN2, CCDC6, PFKFB3, CAMSAP3, AMHR2, GAD2, WDR81, FAM110A, SHOX2, GRM6, GATA6, EIF5, ARHGEF16, ZSWIM4, RNF26, AJM1, CELSR1, NRP1, RHPN2, TTC9, GHRHR, TAC4, ESR1, P2RX7, BAIAP3, SP1, FOXK1, ATP8A2, CYP26B1, CERKL, PHGDH, ABLIM1, PPM1F, GYPE, IFNGR1, SERPINB6, ZBTB7A, WFS1, KRABD3, SAMD14, B3GNT9, SELENOV, NKX6-1, AQP3, MEDAG, TOX2, ANKRD30BL, TGFBRAP1, HBQ1, TPTE2, TSTD1, KCNN2, NRG1, COA8, LYPLAL1, BCL2, DOCK2, ZNF75A, MFSD6L, RIMBP2, NRP2, MELTF, FRG1, ALLC, ZNF274, FIGN, DLX5, PER3, NAT2, GRM4, BCCIP, GPR35, SOWAHA, AMER2, SMIM20, RFX7, TPH1, RBP3, SDK1, PDGFB, MYT1L, GPC1, PERM1, NADK, SALL2, SYNM, SLFN11, EFHB, PTGER1, ATP4A, BAG6, PLEKHH3, PINLYP, SUMO3, DOCK9, MAP7D2, SEPTIN8, POU3F1, MATCAP2, SLC10A4, PRAF2, DYNC2I1, OLFM4, PRRG3, FOXA1, PALM, HIVEP2, TBC1D21, ACTN1, PDK2, LTO1, UBAC1, SEMA3G, ADGRB1, ANXA2R, NRXN2, PROB1, SERPINI2, KLF14, PCDHGA11, SAMD13, PSMG4, ERI3, KCNAB2, GPR52, KLHL29, LTV1, SMOC2, SULT4A1, LRRC4C, SFRP2, DDIT4, EXOC3L4, ZNF606, IRF8, PDE1C, PIMREG, TNK2, ZSWIM8, NKX2-1, TBC1D4, GNAL, FAM181B, SHANK2, SPNS3, CCNI2, ADRA2A, NICN1, WWTR1, CLEC3A, MTNAP1, MSH6, GAS7, KLRG2, KRTCAP3, NEXMIF, SPATS1, PRDM16, CSGALNACT1, KCNA7, RYR1, GLYATL1, HPDL, HDAC9, NEURL4, CCDC85C, ELN, TENM2, ESRRG, LCP2, IPPK, FOXJ3, RGS20, CHMP6, THSD7A, CEP112, COL23A1, NRIP3, ECE1, VENTX, ATCAY, GGN, SLC12A5, IGFBP7, RAMP1, LZTS3, TEAD1, TMEM233, MUC5B, CHL1, UCK1, CACNA1I, DIP2C, ALDH3B1, MOB2, TUBA3D, C3orf70, TRIM29, CFAP46, GSTA4, FSTL3, PRXL2B, ZNF385D, ZNF177, BAIAP2L2, PLXNB2, TSPAN17, ZNF540, SVIL, DUXA, CPXM1, S100A10, FZD5, CYTH1, GRAMD2A, WNT2B, IRX2, REC8, FOXQ1, CTDSPL2, SMURF1, JAM3, VWF, FAAH2, RPL22, MRM1, RAD54L2, DNASE2, NFIX, MYO1C, OAT, FOXP2, CD38, ADGRL1, VAPA, LFNG, HOXA7, RFPL2, UNC80, SCARB1, PTPRT, PENK, DMRT3, ZAR1, RAB12, ATOH1, ISYNA1, MLXIPL, SLC47A2, P2RY2, LOXL1, U2AF1, BICDL1, HSD3B7, TBR1, ARHGAP23, HOXA5, CKB, HUNK, NHLRC1, MMP23B, MICALL2, PLSCR1, PRXL2A, CELF6, LHX3, SLC12A7, KCNG4, ZSCAN1, CPLANE2, SERPINH1, PLEKHG4, ZNF423, ALKAL2, NAGPA, NBPF3, PLCG2, ANTKMT, STK32C, RNASE12, GCNT2, DLG2, SRC, IL17RC, ZNF831, ADISSP, FTCD, CORO6, ST8SIA3, WNK1, B3GNT2, GPR83, LSM14A, TMEM163, CABCOCO1, FZD7, GPR158, PAX5, MYL10, PRDM14, OVOL2, CDK20, RNH1, ANO2, R3HDM4, CBFA2T3, SLC5A1, KLF2, ADORA2B, GAL3ST2, CAMK2N2, GPR12, ADAT3, FAM43A, S100Z, TCF24, SLC68A1, CSNK1E, NEURL1B, ANKRD63, IRF4, CTBP1, CRIP2, PTGDS, KCNAB3, FOXS1, ZNF552, C1QTNF8, FGF18, EOMES, DYSF, ROPN1B, WASF2, GLS2, FAM180A, ZBTB10, PDE4C, ZNF618, CASZ1, SAMD4A, YDJC, AP3B2, ERRFI1, SLC6A1, ECT2L, ANKRD9, DNAJB12, DNAH17, PEX5L, GRIP2, TLE2, CYP2W1, LURAP1L, TRIM71, RPS6KC1, HOXB6, SYT7, FOXD2, THBS2, SSC5D, SLC15A3, ZNF846, ID3, RIN3, TP73, SHISA2, SPTLC3, PRDM13, ZNF232, SMAD2, NHSL1, CDH23, INPP5E, FSTL5, TMEM190, ISG20, TVP23A, CFAP300, DLGAP2, DDX11, TMEM121, RPS6KL1, KCNC1, NACC2, MRPL4, WNT7B, DSN1, WNK2, LRRC26, DEPDC5, ZNF875, SIX3, PSAT1, TBX15, ADAMTS20, GBX2, SLC6A3, SOX1, HOXB3, CHAC1, CELF2, SCART1, NIPA2, JCAD, TNXB, ARHGAP39, DGKQ, ZDHHC5, DLEU7, FAAP20, LAG3, TSPAN4, ZNF787, TCAP, MED28, STUM, ISLR2, CNTF, UST, LRCOL1, IFITM10, XXYLT1, IRF2BP2, GALNT11, CSE1L, MSRB1, PLEKHF1, EHMT1, RAB36, IGFBP3, TMPRSS6, FHL2, SMAD7, DNAI2, PFKP, ABLIM2, DRD4, SLC25A2, MACF1, SCGB1A1, RASSF10, SLC25A47, IRGC, MTSS2, FBXO45, CTPS2, XYLT1, KIF20B, BTBD2, GPR20, CELF3, TMEM179, IFI30, DTNA, PFN3, SLC8A2, GJD2, ADRA1D, SALL4, ABTB3, TTC21B, IMPACT, UTP6, RRAGA, FBLN7, CXXC5, SCRT1, EPHA4, RINL, MOSMO, D2HGDH, UVSSA, TMX3, ARHGAP22, PCDH1, CHKA, ZNF534, CNTN1, ABCG4, UPF1, IFT80, GABRR2, GIGYF1, DCTD, XKR4, SFMBT2, ARL4C, KCNJ8, H3C6, BDNF, NELL1, GJA1, IGSF21, LRRC74A, CBX4, TLE3, JPH4, NDUFS6, TEX10, OTOP2, MYH9, HS3ST3A1, SDHAF1, NSD1, ECI1, MYRF, IRX5, KRTAP5-5, CENPX, PLD6, PRKG2, GATA4, CD82, APLN, NRG2, GPM6A, PDK4, AMOTL1, PRMT8, CACNA1B, MYH14, RHPN1, GSN, FBRSL1, ERICH1, N4BP1, SPACA9, ADIRF, SMARCA2, ARHGEF17, ARHGAP8, LRRC10B, TIMP2, TBX1, TRIM27, ACSF3, CREB3L2, NUB1, ST8SIA2, ADCK2, ACADS, SLC25A52, LMNTD2, NMNAT2, ZNF322, DOCK1, TNFRSF6B, SH2D7, ETV5, FEZF2, GABRB3, MTCL1, PDAP1, PNPLA2, SEMA6C, SHROOM1, ELOA, IGF2BP1, VGLL4, FAM161A, PAX9, PRIMA1, PKN3, CRTAC1, FLRT1, GREM1, IMPA2, ATP9B, DVL1, NUDT16L1, CACUL1, TFR2, SLC27A3, WHRN, SAMD11, CRAMP1, HEATR5A, TRAM1L1, MIB2, TLL1, EHF, PLCL2, ZNF429, DMRTA2, LTB4R, AHRR, ZNF808, TIMM44, STMN3, ZSCAN10, CCDC9B, COL27A1, AGBL4, INPP5F, ZBED4, NRARP, ZIC1, LMTK1, TFAP2E, HTR7, LATS1, FAAH, ZNF672, GPR25, RGL3, HLA-G, ADAMTS6, HMX1, CMYA5, ASPRV1, CCKBR, ATP8B3, KRT72, AQP12A, TRIP6, KHDC1, SP5, ADAMTS18, LIMS1, KCNG2, SPINT1, HSPB6, LRRN4CL, GGA2, RALGAPA2, USP35, PLAT, PLCB4, OCA2, ALOX15, FOXC1, DNAJC5B, ZNF665, TRIM14, NKX6-2, HMG20B, LRRFIP1, SYT5, CILP2, DOC2B, FBXO41, STC2, MLNR, MCC, PYCR2, CHST9, SACK1H, CRELD2, NR2F2, LSP1, NLGN2, LRRC75A, OBSL1, PCDH12, C17orf107, ELMOD3, UNC93B1, NEK6, ITPRIPL2, FEZF1, TOP1MT, CD69, KDM4B, CPLX1, RPS16, SRSF5, ETS1, ZNF544, TNR, PTPN3, PDE6B, RALYL, STK10, ASIC2, MEAK7, DOK7, ASH2L, FAM163A, ERVV-2, CLDN9, BLOC1S6, UNKL, DMRT2, MFNG, JAK3, GLI4, ABCB9, NPRL2, DPYS, IFNL4, SLC35D2, TFB2M, ISOC2, CEP164, RNF166, ERAL1, OTX2, SRCIN1, NCOR2, SBK2, CPA6, EMID1, C16orf95, ZNF251, TMEM181, SEZ6L, ONECUT2, CACNG2, MYCL, ZNF786, INSYN2A, PNPLA6, KLF13, MAML3, TCEA2, SIN3B, ADAMTSL5, TMEM18, LRATD2, MGAT4A, PRR15, CLN8, AGK, MAGEL2, ANKRD11, ALDH1A2, MARCHF11, NWD1, NFKBIA, CD163L1, LMF1, STAB1, PCDHGA9, REEP3, BMP8A, RNLS, CYRIA, TENM4, SLC19A1, CCT6B, LIAT1, CHRNE, RMI2, AGAP3, DPY30, ZXDA, TRIM45, EIF3D, PPP1R13L, CCDC177, DCHS2, CD28, LRRC4, WT1, OR2V2, CCDC89, AVPR1B, CCDC167, ALPP, THBS4, MLC1, PREP, DHX35, SLC26A11, CES3, FOXE3, KLHL35, CYP1B1, CCDC97, GABRA5, ABCA13, ARMC10, CTIF, CCZ1B, LRP4, MNT, ZBTB46, GUCY1A2, PPP1CB, FAM124B, P2RX1, ZYG11A, CCDC178, ITPKC, EVL, ETV3, TWIST2, SBNO2, TARS2, DRD2, HAND2, ANGPTL6, SIRT4, HPCAL4, OXT, SPAG1, B4GALNT4, FLT4, PITX2, TTC39B, WNT1, PIM3, FOXD4L1, PPP1R14B, SNN, ID4, YBX2, CEP192, EPS8L2, JPH3, PITPNC1, NKX2-4, CATSPER1, SLC34A2, PTPN1, CLDN7, TLX1, RALGDS, PITPNM3, FBXL16, ALDH3B2, SOX11, MAP4K1, GGACT, VWA1, ZNF718, ZNF341, RLN1, PIWIL2, CCNQ, TMEM17, PTCH1, ACAP3, PTGR3, SLC7A8, TNS1, TBC1D19, PRSS57, LOXL3, DDO, FOXD4, PRSS41, NFIA, SEPTIN9, PRUNE2, TMEM174, SLC6A19, UTS2, PSMB11, COBL, GPNMB, CDR2, NEURL1, AP2A2, HPCA, CIMIP6, CD7, FOXG1, TMEM215, FOXC2, GIPC3, KRT86, GMPR, EXOSC3, RXRA, A3GALT2, CT55, SULF2, PPM1N, OR52B4, KCTD2, DHX57, KCNC2, LYL1, CCDC106, ZSCAN18, TSSK6, MEGF6, DAZAP1, ZNF354B, CACNA1G, TCEAL7, SCARF2, PTK2, DAP, FGFR4, PRKCQ, PTPRU, UQCRC2, SLC39A4, HS3ST2, SOWAHC, OSGIN1, PCDHGC5, FAM120B, ACKR3, RIPK4, MROH5, PPP1R3G, PROZ, TENT5B, TTYH3, CFD, GP6, FIGNL2, AJUBA, LRP8, GSR, ZIK1, MLXIP, ADAMTS1, SNRNP27, DIO3, NINL, ARL6IP4, ROR2, MEIOC, CFAP45, PPP1R37, KNDC1, HSPA2, GABRB2, CLDN14, REG3G, PLPP7, ASB13, OR4E2, VHL, GLI2, OTUB1, BNIP5, GPR156, PANX2, ABR, MGAT2, CNKSR3, GRIN2C, BIN1, ACER2, PLEKHG5, TMEM269, IGFBPL1, KCNT1, SPACA7, INSIG1, ZFP37, UNC119, TRAF4, PRSS16, RTN1, CLDN23, FGF8, C19orf81, MAN2A2, RHOB, RP9, LATS2, CD180, PRDM8, RGS9BP, CLIP2, KLHL14, ZDHHC22, ACTL6B, SACK1F, EBF1, PLEKHG3, CAMTA1, SMARCD2, GSX2, CTU1, EPHA7, SELENOO, ARHGEF4, JAKMIP3, CDRT15L2, KCNK5, RPTN, SKA1, PCGF3, DES, ABAT, SRPK3, GNA14, VWA8, TMEM120B, ITGA9, KAZALD1, FRG2B, MX2, KIAA0513, CPM, FOXE1, BCL6B, DEPDC7, ASB2, AKT1, DCAF15, ANKRD30B, CUZD1, PARP8, MAP3K8, CLEC12A, IRX1, SLC38A11, GRN, HNRNPH1, ATP6V0A1, FLNB, TSEN2, SCAF11, AVPR1A, SSTR4, ASAP2, MYT1, ATP1A3, LARGE1, CELF4, TPCN2, IRX6, MISP3, BCL3, PLEC, RABEPK, ZNF565, FITM1, EPHA2, ACOT9, CPLX2, SPOCK1, MGA, KDR, SHANK1, ARHGEF6, C12orf57, TRAPPC10, PROC, MAP3K6, GPR135, ADAR, MEX3D, TDRD10, GMPPB, RFT1, HIC1, LDLRAD3, SOX17, PAK5, ELAVL3, ADAMTS7, ARHGAP33, DUSP29, ZSCAN22, SCAMP1, RUSF1, IMPDH1, GRWD1, LRRC24, CDRT15, RSPH6A, RAX, STARD13, DLL3, GAB4, KBTBD13, DIRAS3, HOXC13, SELENOM, C3orf18, NKPD1, POMC, ASB7, DPYSL4, ICOSLG, ERG, AUTS2, CDC34, SORBS1, MAK, BMS1, DAO, GYG2, ZNF541, ZFAND3, SALL1, FAM174A, ENO2, GPR62, LDLRAD4, RASD2, EFCC1, RASGEF1C, SOX30, CELF1, SLC7A5, RNF4, CLU, TAFA5, TMEM115, VSIG10L, TSPYL5, BTF3, TOP3B, C1QTNF12, MRAP, GPR50, ASCL2, PODXL2, RAI1, BRD9, MRTFA, PIGZ, EBF4, ZNF578, PSMD14, FAM47C, LTA4H, RFX4, SLC16A12, MTMR7, NTSR2, CCDC180, ANO8, HMGA2, HIF3A, MYPOP, PSAPL1, BAHCC1, STPG1, ZNF732, SIX1, ABCA2, HS6ST1, RBM17, ALKAL1, RBMXL2, SRPK2, ZNF804A, SMAD6, RBM33, ICAM2, FAM131C, ANK1, PDZD8, MZB1, NT5C3B, EFNB1, ZPBP2, MARCKS, SCT, GSC2, TMEM161B, ATG9B, UNCX, DUSP4, KCNH2, PLCL1, POPDC1, MSX2, DDR1, TRIM15, INPP5J, LAMA3, TNS2, KIAA1671, NUFIP1, LGALSL, DUSP22, SLC6A12, CCT8L2, MGST1, SLC39A13, CDADC1, IRX4, CELSR3, ELF3, PTGS1, TUSC1, COQ7, KCNC4, PLEKHB1, CCDC17, MYL3, MSRB3, ARHGEF10, PHACTR1, SEL1L3, MUS81, LTBP3, CPT1C, MRPS23, CEACAM21, PCDH8, LMO1, MTMR1, RPS6KA2, SLC16A6, CDK5RAP3, RD3, BARHL2, TRARG1, C16orf78, ACP7, ZNF727, RMI1, TMEM132E, KCNG3, FAM149A, SACK1A, PTPRG, FNDC1, ZNF600, GPBP1, PIWIL1, DHX34, HCN2, GABRG3, SEC31B, SLC35B2, SDK2, MYO1G, PDXDC1, CALHM2, RFWD3, CD151, PDCD1, CD9, OPN1LW, KCNMA1, ARHGEF2, IBTK, BTBD17, FGFRL1, AMER3, NAGS, CATSPERQ, RPS6KB2, SOX8, CRB2, DLK1, SCAP, PRR35, BOK, NETO2, RASSF8, KBTBD11, VAX1, SLC2A5, PSG7, MAP2, GRIK4, RBM28, UACA, GSE1, HES1, TSPAN12, TLE4, ADGRL2, NOVA1, ZNF32, MAST4, CPAMD8, ADAMTS17, RARG, LASP1, TRIP10, METAP2, GPRC5C, LGR6, LMTK2, HEPN1, EVC, FOXP4, DPAGT1, SIM1, NR1D1, CFAP99, EPHX3, NR4A2, ZCCHC14, KL, EDIL3, STX16, NOTCH2, TLCD3B, ONECUT1, PVALEF, LRRC30, ZNF154, ADRB1, MKRN1, PHPT1, HEYL, NAV1, IGDCC3, MUTYH, SFMBT1, PTPN2, FGFR3, B4GALT7, CPT1A, BMP8B, PKDREJ, ARHGDIA, THAP4, ATG16L2, LHPP, FKBP6, INHBB, GALNTL6, PALLD, NKX2-6, IRS2, C2CD2, L3MBTL4, LBX1, GAK, ITGB4, SLC23A1, CBLN4, TPGS1, DDN, ECHDC3, A1BG, CDC42EP5, ADAMTSL2, CLEC3B, SYNGR3, MRAS, LMBR1L, ATAD3A, EPOR, ENTREP3, PREX1, ANKRD34B, FAM174B, TTLL12, POU4F1, HSF4, SLC22A12, SPEG, ELOVL2, UBASH3B, RASL10A, RPA4, ESPN, INS-IGF2, XKR6, SLC4A8, NHSL2, AMN, TPSAB1, BRINP1, SOX18, TTC34, SH3TC1, TFAP2C, OSR2, HRK, MMP17, SUPT5H, ADRA2C, ZNF266, PLEKHG4B, GNG4, ART5, LENG9, ZMIZ1, LARGE2, BCOR, SOX9, PTX4, KLF4, BCR, POLL, SEZ6, CUL3, POTEA, CLPB, IL17REL, RPL38, WNT10A, VARS2, FAM53A, GRIN1, BTNL9, FZD9, JAKMIP1, PRMT2, CPZ, CACNA1E, HOXA4, ABHD5, MOV10L1, TSPAN10, DCAF12L1, STK3, RGPD4, IGSF9B, SYN3, NBEA, VAV2, BCL11B, ERMARD, B3GNT8, ROBO4, DRAM1, DFFB, FADS2, APC2, GABBR2, HOOK2, MTA2, SECTM1, COL18A1, ZIC5, LRP5, TBXT, ACTL8, DENND5B, SPAG6, OTOP1, PRKCI, CDC50B, OLIG3, PCDHGB6, MAP2K3, GAL3ST1, BCO1, C14orf180, RUNX3, GAS2L2, PNPLA3, CYB5R2, RAB39A, UNC5D, ZNF746, CDCP2, ZFHX3, DBN1, CPOX, B3GNT6, DENND2B, ZNF281, ELAVL2, LPIN1, PHKG1, GATA3, NXPH1, SEC61B, DBH, SLC32A1, FBLN2, GATA2, FCGBP, MTG1, TIGD7, MAFA, SLFN13, MAD1L1, RGS22, SLC26A1, CD164, LGALS7B, MAP1LC3A, COL22A1, SIX2, MYO10, SLC25A25, CHGB, GBX1, TRIM43B, ZC3H18, AGBL5, YWHAZ, ALX3, ZBTB7C, MN1, PWWP2B, KCNQ2, TMEM114, ZNF778, NAALADL1, TMC4, MED24, BTBD3, TSPAN15, TSTD2, COL20A1, KAZN, SCN10A, RHCG, PHACTR3, C10orf53, INF2, MTHFD2L, LIMD1, LHX5, FOXL1, ZNF311, BTG3, TRIM7, DLG1, CLIC3, TLX2, SKOR2, TEX46, MPIG6B, FOXP1, PIP5K1C, ZFYVE21, ADAP1, GPR108, TBC1D16, ZFP64, DTYMK, COL11A2, CYP26C1, CFAP251, RASGRF1, ARHGAP15, CATSPERZ, CARD8, SCCPDH, AZU1, ACTB, WDR18, DNAJA1, PTK6, PNPLA1, LHX4, C8orf82, TMEM266, CALB1, KIAA1614, TRMT61A, MOB3A, LIG1, NCOA5, TMEM242, ALS2CL, SHISA3, SEC14L5, QRFP, TUBA3E, LAMA5, MCF2L, SLC16A7, SLC22A23, SCML4, SQOR, PTPRN2, TPCN1, SPACDR, SLC25A42, FBXO34, TECRL, C12orf56, SPRY2, ZNF814, ABCC3, CCDC40, PLAC8, SATB2, KRTAP10-12, TMEM131, NRCAM, GPRIN1, OR8S1, EPS8L1, PSD2, EVA1B, CYLD, UMODL1, ROBO3, BMP4, ZBTB48, CRMP1, SH3PXD2A, MAPK1IP1L, ICAM5, MAST1, PCDHGA12, MEX3A, KDM5A, LY6H, REXO1, EPHB3, PNCK, SLC5A11, NPB, ABHD17A, PTPRO, INPP5A, LRAT, KCNS1, UCN, PITRM1, NKX2-2, BNC1, HNRNPC, ASB1, LUC7L2, ZBTB16, LHFPL4, TNS3, PTPRE, NKX2-3, ZNF879, CASP9, TOR4A, PDLIM4, DNMT3A, TBC1D30, EPHA10, AP5Z1, ITGAM, KLHDC7A, LRFN1, TRPM4, PHOX2B, PTPRS, HS1BP3, LCN10, HMGCLL1, ASCL5, SHH, PRDM7, NEUROD2, ECRG4, OPCML, NEFH, NAV3, PRPH, SLC10A7, AGRN, PTP4A3, GRM2, SOCS3, NHERF2, CIMAP1D, MDGA2, CD81, NIFK, GLDC, GFI1B, CBY3, SYT14, IRX3, DHX40, CASKIN1

Column: NIHMS1635539-supplement-1635539_Sup_tab_12.xlsx-S12A_All_DMRs-Unnamed_16
Genes (1679): PIWIL2, FAM161A, TRIM43B, SPNS3, CATSPERZ, TEAD1, ZC3H18, DNAJB12, GPBP1, SCART1, NWD1, PRPH, KBTBD11, CACNA1G, FOXG1, SLC35D2, NHSL2, RBMXL2, NICN1, GSC2, MYO1C, ADGRL1, BRD9, ARHGAP15, SOX18, RGS20, KCNH2, ANK1, PER3, SCAP, PCDHGA9, MAP2, CES3, UNC119, TMC4, HOXC13, MOB3A, ABR, MYL3, TMEM174, ALKAL1, ST8SIA3, CD81, MTCL3, TMEM132E, GIGYF1, TWIST2, ZNF32, RYR1, ZIK1, ATCAY, MEX3A, ACP7, MSRB3, UMODL1, TENM4, LSM14A, MAST4, FAAH2, KDM5A, MYT1L, SLC6A12, GJD2, NMNAT2, KLRG2, ADAMTS7, ETS1, KCNJ8, STK3, SEC61B, MX2, ERG, KLHL29, C2CD2, MKRN1, RAX, COL18A1, APEH, GPR12, PSMG4, RUSF1, GAD2, TGFBRAP1, FTCD, CFAP99, ITPRIPL2, SUMO3, ALLC, RPA4, PTGER1, ICOSLG, FGF8, SMAD7, PALM2AKAP2, INSYN2A, MGA, CRMP1, HOXA4, FBRSL1, ZNF423, C1QTNF8, RNF166, GSX2, ADAMTSL5, HMG20B, ZNF727, SLFN11, MAP4K1, PWWP2B, TP73, STMN3, RAB39A, FAM53A, PCDHGC5, GPR108, MYO1G, NKX6-2, PTPRE, KCNC4, ABCA2, MYT1, MRAS, PREP, JAM3, CLIC3, MYL10, YDJC, LRRC74A, IMPDH1, UQCRB, TFB2M, ZNF831, KCNG3, RD3, VIPR2, RHPN1, NT5C3B, ELMOD3, CPM, WNT2B, GPC1, NFIX, KLHL35, TLE4, GALNT9, SEL1L3, KIAA1614, ZNF565, SP1, EPHA2, MGAT4A, NEK6, CAMTA1, ICAM2, SMAD6, FAM181B, TMEM233, ETV3, DDIT4, B3GNT8, UTS2, FNDC1, HIF3A, MRM1, TRMT61A, CD28, TARS2, BMS1, PRR9, FAM120B, ARHGEF6, PANX2, B3GNT6, SDK2, LGALSL, TMX3, SLC6A19, ANKRD30B, IGFBP7, PEX5L, C16orf78, NEURL1, SLC4A8, SAMD14, UCN, ASB2, RMI1, CELSR1, PIGZ, ITGB4, NAV3, COA8, FBLN2, RMI2, ADAMTS1, NRP1, NDUFS6, TMEM121, THSD7A, MUC5B, NR2F2, FOXD4, PSAPL1, BIN1, ZFYVE21, SNN, KCNG2, KL, SKOR2, BCO1, METAP2, SLC26A11, ZNF322, PPM1F, JPH4, ADAT3, AMN, CD164, INSIG1, PTGDS, GPM6A, CNKSR3, ADCK2, TPH1, RNF4, ATG9B, DPYSL4, CPT1A, KCNK5, AVPR1B, TLE2, EPHA4, DOCK9, LCN10, LARGE1, GLDC, SBNO2, TBX1, DIRAS3, WT1, SCML4, STK32C, FOXP4, XKR6, CLDN23, LRRN4CL, SELENOO, TMEM266, C17orf107, KHDC1, RGS9BP, ZNF786, NRP2, ZCCHC14, RIN3, OTOP2, SLC12A5, NKX2-6, SOX8, A3GALT2, SLC16A7, SELENOM, PRXL2A, TSPAN10, SLC25A47, PTK6, TPCN2, LRCOL1, SACK1F, MARCKS, BCL3, SHANK1, ZSCAN1, CHST9, ZNF429, TCEA2, POU4F1, SHANK2, PRKCI, MTSS2, REG3G, ADAP1, NEFH, PIWIL1, CCDC178, SHROOM1, TAFA5, ID4, GMPPB, SERPINB6, CYP2W1, NRCAM, JPH3, ABHD5, NPBWR1, FZD5, CD151, FAM149A, RBM33, OLFM4, EPOR, GGACT, CTDSPL2, THBS4, PAX2, GPR62, CFAP300, ZSCAN18, CBX4, KCNG4, BAIAP2L2, MMP23B, TMEM18, STARD13, IRF4, EIF5, NEURL1B, USP35, SAMD13, TCF24, RNH1, PTPRS, ZDHHC5, SOX11, ZBTB46, KLHDC7A, IGFBP3, REC8, CYTH1, MCC, FOXD4L1, GABRR2, PENK, HEYL, ISLR2, FOXQ1, PAX9, NR1D1, SSTR4, ROBO3, SPACA7, SLC6A3, MTG1, MEDAG, GPR135, BTBD2, LDLRAD4, GLS2, PLEKHG4B, APC2, FRG2B, FLRT1, LRRC10B, VGLL4, CYB5R2, LTA4H, DHX34, FAM131C, PALLD, SECTM1, ELOA, ADORA2B, TECRL, MTNAP1, ESR1, ARHGEF17, PITX2, PNPLA2, TNK2, MPIG6B, LRRFIP1, ADAMTSL2, ITGA9, ASCL5, TIMM44, JAKMIP1, FIGNL2, MUS81, SHISA2, RBP3, SFMBT2, KCNC2, ZNF606, WFS1, GPR156, BMP8A, EPHB3, DCAF12L1, ABTB3, CACNG2, OR2V2, GCNT2, RGS22, BNIP5, LAMA5, TTC39B, OTOP1, ZPBP2, SLC39A4, GABRA5, NKX6-1, CPOX, WNT10A, MAP2K3, PANK4, TPTE2, PDK4, LZTS3, SIX1, ZBTB16, NPRL2, CHKA, RIMBP2, SVIL, SLC32A1, HSF4, CSNK1E, PTGS1, MED24, OR4E2, SPINT1, ADAMTS17, GATA2, COL20A1, DES, FAM174B, COL27A1, GBX1, TCAP, PPP1R13L, SULF2, CCDC6, CACNA1B, FOXJ3, AGBL5, TLX1, CCNQ, IGF2BP1, ARHGAP23, TSSK6, CCDC17, ROR2, S100Z, IRF8, DYSF, EPHA7, MEAK7, UBASH3B, ECT2L, GPR50, UTP6, EFHB, MAP3K8, ZNF718, CYLD, VWF, SELENOV, PDCD1, BAHCC1, GRWD1, MROH5, SLFN13, TMEM161B, CNTF, PROC, IL17REL, ARHGAP33, EPHA10, CSE1L, GJA1, FAM180A, LTV1, GNA14, TMEM163, PSMD14, PSG7, NEXMIF, FOXD2, ZNF778, TRAPPC10, CLN8, HNRNPC, NHLRC1, TMEM179, PLCG2, NUDT16L1, TTYH3, SFMBT1, OPN1LW, PALM, OR8S1, CEACAM21, CATSPER1, MYH14, RASSF10, ZBTB7C, SLC25A42, NIPA2, LENG9, ZNF808, DRD4, OAT, GABRB2, SFRP2, ZFHX3, DEPDC5, PPP1R14B, C3orf70, APLN, XXYLT1, SIX3, WASF2, MYO10, PITPNM3, IRX6, PTGR3, CCNI2, DNAJA1, PHKG1, YWHAZ, UNC93B1, P2RY2, ANO2, PAK5, MN1, MEGF6, SLC22A23, SPOCK1, ECI1, RPS16, CCT8L2, SCT, DBH, PLSCR1, ZNF568, NRG2, HMGCLL1, RASSF8, PKN3, CELF1, SOWAHA, NETO2, BCL11B, UNCX, SNRNP27, ERMARD, SOX9, DOCK1, DAO, HOXA7, GAL3ST2, VAX1, CHAC1, NINL, GALNTL6, TEX46, ADGRL2, DLX5, PTPRO, ADIRF, ZDHHC22, BCOR, IFI30, CD82, SIX2, MRTFA, RIPK4, FAM174A, DYNC2I1, HS3ST3A1, DPY30, UST, STPG1, SOX17, C1QTNF12, NOVA1, ARL4C, CCDC40, TMEM114, CACUL1, SRPK3, PTP4A3, ITGAM, FGFR4, SRSF5, PTPRU, GIPC3, PKDREJ, SLC25A25, TPCN1, CCDC180, ANGPTL6, INF2, BTF3, MRAP, PSAT1, CPLANE2, PRAF2, NSD1, MGAT2, SACK1H, CCDC177, SLC39A13, ARMC10, FGFRL1, PRXL2B, ANTKMT, CCDC85C, MAML3, RALGDS, BICDL1, PTX4, PITPNC1, ZNF534, CRELD2, CACNA1I, PRSS57, KCNC1, ALOX15, THBS2, TLL1, BCL2, LYPLAL1, BAIAP3, PLEC, OTUB1, ECRG4, TMPRSS6, ABAT, TFAP2E, PPP1R37, ATG16L2, KCNAB3, AVPR1A, PHGDH, IPPK, SBK2, LGR6, OPCML, MAN2A2, ATP8B3, SLC23A1, ZNF665, BDNF, TMEM115, ART5, C10orf53, C12orf57, VWA8, NEUROD2, ZIC5, SKA1, EXOSC3, ABCA13, CPLX1, SHH, TUBA3E, PNPLA6, PDLIM4, SULT4A1, CDC42EP5, BRINP1, SCAF11, LSP1, NKX2-1, KCNAB2, RAB12, RPS6KC1, GRN, ASB7, CDK20, PYCR2, MACF1, ZNF177, DLK1, ID3, EVA1B, GHRHR, GRIN1, ZXDA, DHX35, B3GNT9, RGPD4, NUB1, CLEC3A, CPT1C, LRP4, GSR, LHPP, NCOR2, GMPR, RALYL, SH2D7, TRPM4, HEPN1, ARHGEF2, WDR81, CELF4, GFI1B, TENT5B, SCGB1A1, CASP9, TMEM190, BCL6B, RNLS, NPB, TSTD2, REEP3, TRIM71, HNRNPH1, MAD1L1, KIAA1671, LRRC4, SLC16A12, ATOH1, NRIP3, DAP, RASGRF1, TNS1, ABLIM2, TMEM120B, OLIG3, ISYNA1, TBC1D4, ARHGDIA, KRTAP5-5, MAP1LC3A, MAP7D2, PRR35, PDXDC1, ALS2CL, AGK, NOTCH2, EFCC1, SLC12A7, CEP112, LMO1, EPS8L2, DMRTA2, LY6H, SLC10A4, KRABD3, ECHDC3, ONECUT1, EDIL3, PHACTR1, SEMA6C, ZIC1, AJUBA, ROBO4, HPCAL4, LRRC14B, AMER3, ELF3, ATP6V0A1, UQCRC2, FAM110A, IRX3, ZMIZ1, DRD2, AQP12A, CASZ1, B3GNT2, PRRG3, CCDC97, NTSR2, SEC31B, ACKR3, ZNF578, BAG6, RTN1, HUNK, NFIA, TRIM14, GSN, DHX40, CRAMP1, EHF, LHX6, RBM28, TRIM15, CKB, DLG2, POLL, FOXA1, DNAH17, MELTF, MAPK1IP1L, SLC34A2, RPS6KB2, ERVV-2, SLC2A5, SPEG, GATA4, CD38, TBC1D16, CD9, SLC35B2, NFKBIA, FOXC2, CUZD1, STC2, KDM4B, RAI1, SPACA9, SLC16A6, SNX12, DENND5B, EPHX3, ZNF540, CDCP2, NELL1, CBFA2T3, ATXN7L3B, TMEM131, HDAC9, C8orf82, CRB2, EBF1, SIRT4, SH3PXD2A, GLI4, DIP2C, AUTS2, ACAP3, DLGAP2, KNDC1, LRRC24, SLC15A3, PHOX2B, FGFR3, UNKL, CELF2, FEZF1, TMEM242, AMOTL1, TRIM7, SEMA3G, DIO3, CDK17, PAX5, ATP4A, MYRF, HSPA2, MGST1, SDK1, LHX3, GABRB3, ZNF274, PHETA1, RLN1, MAK, SLC7A8, ENO2, COL22A1, DCAF15, RPL38, CDRT15L2, PPP1R3G, NRXN2, LMTK2, OSR2, EFNB1, ELN, ATP8A2, FITM1, UACA, ZNF804A, PFN3, CRIP2, FZD7, FBLN7, CAMSAP3, SRC, GP6, SHOX2, CPLX2, CPAMD8, RHCG, P2RX1, FOXP2, ADRA1D, MEX3D, SAMD11, OTX2, LATS2, HMGA2, TIGD7, RPS6KA2, PROZ, PPP1CB, LBX1, CDK5RAP3, ISG20, PROB1, D2HGDH, PIMREG, AZU1, TMEM17, ACTL8, ADAR, ARHGEF10, FEZF2, ANKRD11, HLA-DQB1, PDAP1, POU3F1, ESRRG, HOOK2, COL23A1, SPAG1, HIC1, SUPT5H, MTMR7, RPL22, GNG4, NAT2, ZBTB7A, LMF1, PLAT, CACNA1E, PSD2, RFX4, ASB1, CIMAP1D, TSTD1, TNXB, CFD, PNPLA3, LDLRAD3, MMP17, LIMS1, IGSF9B, CPA6, GPNMB, NADK, DTYMK, SPACDR, LFNG, BRF1, FOXE1, NHSL1, CTU1, GRM6, CREB3L2, EOMES, DFFB, FSTL5, L3MBTL4, POMC, ZNF746, ASPRV1, SYT7, INPP5A, DEPDC7, ADISSP, ZAR1, ADRA2A, TUSC1, NRG1, MEF2B, ALKAL2, GAS7, KCNT1, DNAI2, SORBS1, TCEAL7, ZNF672, FIGN, PDE4C, TPGS1, MSX2, LOXL1, IMPACT, WDR18, IBTK, TRIP6, GGN, RNASE12, ACOT9, PRIMA1, CHMP6, PRKCQ, PRUNE2, TBC1D19, SRCIN1, RAB36, LAG3, TLX2, CLPB, ASIC2, HS3ST2, ALX3, CELF3, SQOR, MTCL1, PNPLA1, HRK, KLHL14, ALDH3B2, PTCH1, CELF6, ZNF341, FCGBP, FGF18, LHFPL4, TSPAN4, LAMA3, PCDH8, TNFRSF6B, LPIN1, SMURF1, CDC50B, GSE1, CYP26B1, LTBP3, LGALS7B, DENND2B, TMEM259, MTA2, INS-IGF2, FAAP20, SLC8A2, ZNF281, ZNF600, NLGN2, N4BP1, FADS2, PRDM8, TMEM269, CFAP251, VAPA, EVC, AP1B1, DCTD, DMRT3, GABBR2, FBXO34, GRIP2, AHRR, HBQ1, ERRFI1, FKBP6, FAM163A, CLU, CATSPERQ, TOP1MT, SHISA3, TENM2, ZNF251, UPF1, KBTBD13, GRIK4, TBXT, HCN2, COBL, CARD8, SCCPDH, MFSD6L, ETV5, SLC19A1, COQ7, RP9, B4GALNT4, ARHGAP39, KCNA7, TBC1D21, VWA1, CLDN9, SMARCD2, JAKMIP3, GPR83, PRDM16, TPSAB1, IRF2BP2, SALL4, SIN3B, TRIM27, GPR52, TSEN2, MRPS23, FSTL3, LIG1, DVL1, SLC26A1, KRTCAP3, PFKP, ARHGAP8, PTPN3, PREX1, SYT5, MAFA, DSN1, HOXA5, STAB1, ELOVL2, HES1, LTO1, PLEKHH3, IGSF21, KLF2, WHRN, SCRT1, ENTREP3, PRDM7, TTC21B, CBLN4, LRATD2, PDZD8, ABCG4, KCNS1, PDE1C, DNMT3A, DTNA, PHPT1, SP5, FOXC1, SALL1, LRP8, SOX30, GAL3ST1, ASH2L, FAAH, DBN1, IFITM10, FOXS1, LRRC26, FOXP1, SIM1, LHX5, WNT1, BCCIP, DUSP22, CMYA5, SSC5D, NHERF2, ABHD17A, INHBB, RINL, STUM, YBX2, TNS2, CDR2, U2AF1, OCA2, KRT86, TEX10, TUBA3D, GAB4, PCDH1, RBM17, GYPE, INPP5F, IRGC, SPATS1, ROPN1B, RFPL2, ACTB, MAP3K6, CLDN7, CTPS2, PIM3, RABEPK, TAC4, ELAVL3, ADGRB1, ST8SIA2, BTBD17, ASAP2, ANKRD9, KDR, SOCS3, DDN, LRRC4C, HSPB6, CUL3, NCOA5, ICAM5, CCZ1B, CELSR3, HOXB6, DGKG, PCDHGA12, HTR7, QRFP, OR52B4, SALL2, CHL1, GPR20, ARHGEF16, ZNF232, MYPOP, AMHR2, ERI3, CEP192, ALPP, LARGE2, CCDC106, EBF4, JCAD, MYH9, CABCOCO1, ALDH3B1, VHL, GAK, ARHGAP22, NUFIP1, ATP1A3, HLA-G, ASB13, DUSP2, GRAMD2A, SACK1A, LASP1, PLEKHG4, CASKIN1, ZBTB48, ADAMTS20, LIMD1, CLEC3B, SATB2, OSGIN1, FAM124B, FBLL1, AQP3, UNC80, SCAMP1, DUSP29, ZFP64, CDC34, CD69, SOWAHC, GATA3, PDK2, RHOB, MZB1, CYP26C1, ZSCAN22, RXRA, RAMP1, AP3B2, GSTA4, BOK, SLC5A11, VARS2, PLD6, STX16, TRIP10, MICALL2, CYRIA, TBC1D30, FBXL16, TFR2, IFNL4, HOXB3, VSIG10L, BLOC1S6, NXPH1, PLXNB2, LMNTD2, IFT80, ABLIM1, ACTN1, DHX57, ZYG11A, TMEM8B, SLC25A2, SPTLC3, AJM1, GALNT11, SDHAF1, MEIOC, EHMT1, ISOC2, AGAP3, DMRT2, VENTX, KAZALD1, DGKQ, ATAD3A, ZNF154, BTG3, CCDC167, AP5Z1, EMID1, GPRC5C, ACSF3, GPRIN1, UNC5D, C19orf81, CHRNE, CENPX, TMEM215, GATA6, ZNF879, LRP5, BTNL9, ANXA2R, TMEM185B, SYNGR3, ELAVL2, TTC9, DLG1, PSMB11, ABCB9, ZNF266, RPTN, CRTAC1, PRMT8, ZNF75A, FOXK1, CALB1, LMBR1L, ANKRD63, KIF20B, FOXE3, PHACTR3, TBR1, NRARP, SLC47A2, ERAL1, DOCK2, GREM1, IGDCC3, TMEM181, PTPRN2, LIAT1, PLEKHG3, KIAA0513, CDRT15, ITPKC, WNK1, FBXO41, KLF4, PLCL2, UCK1, TOP3B, PPM1N, SMAD2, BMP4, DPYS, AGRN, GAS2L2, PRDM13, TVP23A, DUXA, PARP8, OBSL1, PLEKHB1, LURAP1L, ANO8, NKX2-2, CFAP45, CORO6, DDO, LRFN1, ANKRD30BL, DPAGT1, OXT, LHX4, SYNM, ZSWIM4, ANKRD34B, KLF14, KCTD2, THAP4, HIVEP2, NAGPA, INPP5J, CCDC9B, TNS3, SLC22A12, PRSS41, MAGEL2, GRM2, WNK2, GPR35, NR4A2, AKT1, MATCAP2, CIMIP6, SEZ6L, SCARF2, SLC5A1, HAND2, PINLYP, IRX4, NKX2-3, CERKL, PLPP7, CTIF, MYCL, FOXL1, KRTAP10-12, TRIM45, ZNF814, AP2A2, HSD3B7, SLC27A3, SPAG6, CD163L1, RFWD3, EXOC3L4, C3orf18, MRPL4, B4GALT7, EPS8L1, SOX1, COL11A2, VAV2, KAZN, RARG, RASGEF1C, EVL, WNT7B, MOB2, HPCA, TNR, LYL1, DNAJC5B, NBEA, LTB4R, GLI2, ZNF354B, ACTL6B, NBPF3, CAMK2N2, LCP2, UVSSA, ZNF552, TRIM29, ADRA2C, C12orf56, POPDC1, PNCK, ECE1, ZNF787, NKX2-4, MTMR1, DDR1, PCDHGB6, EDN2, PCGF3, AMER2, FZD9, PLCL1, DAZAP1, PLCB4, TOR4A, FAM43A, NOX5, CYP1B1, DUSP4, NACC2, INPP5E, MLC1, TSPAN15, PLEKHG5, ARL6IP4, SMARCA2, DCHS2, IFNGR1, PVALEF, KLF13, MLXIP, NAXD, NIFK, MFNG, CCDC89, ARHGEF4, GGA2, LUC7L2, S100A10, MUTYH, HS1BP3, ZNF875, DRAM1, FLNB, PDGFB, CFAP46, HMX1, R3HDM4, MAST1, CTBP1, CSGALNACT1, H3C6, TRARG1, FHL2, SLC25A52, UBAC1, DOC2B, LOXL3, PLAC8, BCR, MTHFD2L, EIF3D, ZBTB10, ZNF846, PLEKHF1, WWTR1, PIP5K1C, PRSS16, ATP9B, TOX2, TFAP2C, CD7, GRM4, TLE3, IGFBPL1, BNC1, NAV1, SEZ6, FBXO45, CALHM2, GBX2, NAGS, CLIP2, TSPAN12, IRX1, DLL3, NEURL4, SLC7A5, PRKG2, SRPK2, SPRY2, LMTK1, CCL1, TBX15, LRRC30, BARHL2, RRAGA, ZNF544, PODXL2, PERM1, SLC10A7, IL17RC, ESPN, MISP3, FRG1, CILP2, MSRB1, GNAL, C14orf180, TTLL12, ZBED4, MOSMO, SEC14L5, LATS1, KCNN2, PTK2, IRX5, MED28, PTPRT, ALDH1A2, MLXIPL, OVOL2, PRR15, P2RX7, ERICH1, HPDL, RAD54L2, TTC34, ONECUT2, SAMD4A, GLYATL1, CNTN1, STK10, MCF2L, SCN10A, PTPN1, SLC68A1, ACER2, CDH23, SMIM20, ADAMTS6, PCDHGA11, DLEU7, SYT14, SYN3, HS6ST1, RGL3, LRRC75A, ZNF311, ASCL2, TRAF4, TDRD10, CT55, PCDH12, PTPRG, CCKBR, FAM47C, JAK3, ZSWIM8, MIB2, POTEA, DNASE2, MLNR, GYG2, MOV10L1, NKPD1, GRIN2C, GPR158, ZSCAN10, PRMT2, ZFP37, AGBL4, GABRG3, IMPA2, MSH6, SLC38A11, CPZ, RSPH6A, TIMP2, TRAM1L1, DDX11, SERPINH1, ADAMTS18, ZFAND3, CD180, IRX2, RASD2, ZNF385D, KRT72, CPXM1, ABCC3, CHGB, MNT, SMOC2, XYLT1, FLT4, PRDM14, ACADS, ZNF618, CBY3, ZNF732, PTPN2, LRAT, REXO1, RALGAPA2, ADRB1, A1BG, CDADC1, RNF26, GPR25, TSPAN17, XKR4, GUCY1A2, RHPN2, IRS2, BTBD3, RPS6KL1, KCNQ2, CLDN14, TSPYL5, MDGA2, TLCD3B, NAALADL1, HEATR5A, RFT1, CLEC12A, ZNF541, SLC6A1, BMP8B, RASL10A, C16orf95, RUNX3, DNMT3L, RFX7, PITRM1, CCT6B, PFKFB3, SH3TC1, SERPINI2, DOK7, CXXC5, SCARB1, PDE6B, KCNMA1, CEP164
